Paper: PMC6686743
Source: Rummagene, which extracts columns of genes from supplementary tables. Genes are given as human symbols even where the study used another organism, and not in the table's order.

Column: i1552-5783-60-10-3422.nxml--Gene
Caption: using the CFX384 Touch Real-Time PCR machine (Bio-Rad). The primer sequences included in the **Table**  Primer SequencesPIPCOL1A1MMP9TIMP3IL1BMMP3MMP13GAPDH
Genes (8): MMP13 MMP3 GAPDH TIMP3 COL1A1 PIP MMP9 IL1B
